Paper: PMC9767930 (part 1 of 6)
Source: Rummagene, which extracts columns of genes from supplementary tables. Genes are given as human symbols even where the study used another organism, and not in the table's order.

Column: 41398_2022_2279_MOESM1_ESM.pdf-1-Unnamed_1
Caption: PCW 8–9 to 12–24 and a second, less clear-cut, characterizing PCW 25–37 (Supplementary Fig. **1A**)  Supplementary information file
Genes (19): ACBD4, CHRNE, DNAJB2, EHBP1L1, FOXH1, KCNK4, KIFC2, LMTK1, RAPGEF3, RPS6KA4, SH3GLB2, SHC2, SHFL, SLC27A1, SNX21, SPATA20, ST6GALNAC6, TNFSF12, TSPYL2

Column: 41398_2022_2279_MOESM1_ESM.pdf-1-Unnamed_2
Caption: PCW 8–9 to 12–24 and a second, less clear-cut, characterizing PCW 25–37 (Supplementary Fig. **1A**)  Supplementary information file
Genes (15): B4GALNT1, KIF3B, LONRF2, LRRC7, MAPT, MYT1L, NAV2, NAV3, RALGPS1, RFPL1, SPTAN1, SRGAP1, TANC2, TRIO, TULP4

Column: 41398_2022_2279_MOESM1_ESM.pdf-2-ZNF260
Caption: PCW 8–9 to 12–24 and a second, less clear-cut, characterizing PCW 25–37 (Supplementary Fig. **1A**)  Supplementary information file
Genes (18): BCLAF1, CREB1, DDX21, KLHL9, MAPK6, PHF6, PRRC1, RLIM, RSBN1, SLC36A4, SRP72, STAG1, TNPO1, VIRMA, XRCC5, ZMYM2, ZNF420, ZNF644

Column: 41398_2022_2279_MOESM1_ESM.pdf-2-OSTC
Caption: PCW 8–9 to 12–24 and a second, less clear-cut, characterizing PCW 25–37 (Supplementary Fig. **1A**)  Supplementary information file
Genes (18): CENPQ, CLNS1A, DARS1, ECI2, ELP4, ETFA, GLO1, GMNN, HAT1, ITGB3BP, MRPL51, RAB28, RPS27L, SDHD, SERF2, SMIM30, TEX30, TMEM14C

Column: 41398_2022_2279_MOESM1_ESM.pdf-3-Unnamed_3
Caption: PCW 8–9 to 12–24 and a second, less clear-cut, characterizing PCW 25–37 (Supplementary Fig. **1A**)  Supplementary information file
Genes (9): CADM3, CHD5, GARNL3, KIFC2, MAPT, PAK6, RUSC2, SEPTIN5, SLC4A3

Column: 41398_2022_2279_MOESM1_ESM.pdf-4-DSP_S100A9TACSTD2
Caption: PCW 8–9 to 12–24 and a second, less clear-cut, characterizing PCW 25–37 (Supplementary Fig. **1A**)  Supplementary information file
Genes (5): GPR17, RARRES2, SALL4, SLC38A4, TFF3

Column: 41398_2022_2279_MOESM1_ESM.pdf-4-Unnamed_2
Caption: PCW 8–9 to 12–24 and a second, less clear-cut, characterizing PCW 25–37 (Supplementary Fig. **1A**)  Supplementary information file
Genes (10): AGT, AQP4, ARHGAP36, AZU1, CALB2, GDF3, SCN4B, SLC39A12, SLC6A11, SV2B

Column: 41398_2022_2279_MOESM2_ESM.xlsx-CBO_D100vs50-Unnamed_1
Caption: Supplementary table 1
Genes (2468): ABCA13, ABCA2, ABCA3, ABCA8, ABCB8, ABCC2, ABCD2, ABCG1, ABCG4, ABHD12B, ABHD14A-ACY1, ABHD17A, ABHD2, ABHD6, ABHD8, ABLIM3, ABR, ABRAXAS1, ABTB1, ACAN, ACAP3, ACCS, ACKR1, ACSF2, ACSL6, ACSM2B, ACTA1, ACTA2, ACTL6A, ACTN2, ACTR2, ACTR3C, ACVR2B, ADA2, ADAM11, ADAM12, ADAM15, ADAM8, ADAMTS10, ADAMTS12, ADAMTS15, ADAMTS20, ADAMTS3, ADAMTS5, ADAT3, ADCK2, ADCY1, ADCY2, ADCY3, ADCY5, ADCY8, ADCYAP1R1, ADGB, ADGRB1, ADGRB2, ADGRG1, ADGRG5, ADGRL1, ADGRL2, ADGRL4, ADH4, ADM, ADORA1, ADPRH, ADRA1B, ADRA2A, ADRA2C, ADRB2, AFF2, AFF3, AGAP2, AGPAT3, AGRN, AGT, AGXT, AHNAK, AHRR, AIF1, AJM1, AJUBA, AK4, AK5, AKAP14, AKNAD1, AKR1C3, AKR1E2, ALDH1A2, ALDOA, ALDOC, ALG10B, ALG1L2, ALPL, AMDHD1, AMDHD2, AMER2, AMH, AMIGO3, AMPD3, ANAPC2, ANGPT1, ANKFN1, ANKRD13B, ANKRD18B, ANKRD23, ANKRD29, ANKRD30B, ANKRD33, ANKRD36C, ANKRD37, ANKRD44, ANKS1B, ANO2, ANO4, ANO8, ANO9, ANP32B, ANP32E, ANPEP, ANTKMT, ANXA2, ANXA2R, ANXA3, ANXA6, ANXA8L1, AP1G2, AP1M2, AP3B1, AP5B1, AP5Z1, APBA1, APC2, APELA, APOB, APOBEC3A, APOBEC3B, APOBEC3C, APOBEC3F, APOC1, APOE, AQP3, AQP4, AQP7, ARAP2, AREG, ARFGEF3, ARHGAP20, ARHGAP22, ARHGAP23, ARHGAP25, ARHGAP31, ARHGAP33, ARHGAP44, ARHGAP45, ARHGDIG, ARHGEF19, ARHGEF3, ARHGEF35, ARHGEF37, ARHGEF4, ARHGEF5, ARHGEF6, ARID3B, ARL4A, ARL5B, ARPP21, ARRB1, ARRDC1, ARRDC2, ARSA, ART5, ARVCF, ASIC1, ASIC2, ASIC3, ASPNAT, ASTN1, ASTN2, ATIC, ATP13A2, ATP1A2, ATP2B2, ATP2B3, ATP2C2, ATP5MC2, ATP8A2, ATXN3, AZU1, B3GALT1, B3GALT2, B3GALT9, B3GAT1, B3GAT2, B3GNT2, B3GNT4, B3GNT9, B4GALNT1, B4GALNT3, B4GALNT4, BAALC, BAIAP3, BARD1, BBOX1, BCAN, BCAT1, BCL11A, BCL11B, BCL2L12, BCL3, BCL6, BCL6B, BCL9L, BDKRB2, BEGAIN, BEND6, BGLAP, BHLHE22, BHLHE40, BICDL1, BIRC5, BLCAP, BLK, BLM, BMAL1, BMF, BMP5, BMPR1B, BNC2, BNIP3, BNIP3L, BOK, BORA, BRAT1, BRCA1, BRCA2, BRF1, BRINP2, BRINP3, BRIP1, BRME1, BRSK1, BTG1, BTN3A1, C11orf65, C11orf87, C11orf96, C12orf56, C13orf42, C14orf39, C15orf62, C16orf86, C1D, C1QL2, C1QL3, C1QTNF3, C1QTNF5, C1orf115, C1orf116, C1orf167, C1orf210, C1orf216, C20orf204, C20orf96, C21orf91, C2CD2L, C2CD4C, C2orf72, C3, C3orf52, C3orf70, C4orf50, C6orf132, C6orf52, C8orf34, CA12, CA9, CABCOCO1, CABP7, CACNA1B, CACNA1C, CACNA1D, CACNA1E, CACNA1F, CACNA1G, CACNA1I, CACNA2D1, CACNA2D3, CACNG3, CACNG5, CACNG6, CADM3, CALB2, CALCA, CALCB, CALN1, CALY, CAMK1D, CAMK2A, CAMK2B, CAMK2G, CAMK4, CAMKV, CAMSAP3, CAMTA2, CAPG, CAPN1, CAPN10, CAPN11, CAPN13, CAPN14, CAPRIN2, CARD10, CARD11, CARMIL1, CARMIL2, CARMIL3, CARNS1, CASKIN1, CASP14, CASP4, CASQ1, CATSPERE, CBLC, CBS, CBX6, CC2D1A, CCDC136, CCDC138, CCDC152, CCDC154, CCDC160, CCDC188, CCDC200, CCDC24, CCDC3, CCDC33, CCDC74B, CCDC78, CCDC85A, CCDC85B, CCDC88B, CCDC88C, CCDC92B, CCKBR, CCN1, CCN2, CCN3, CCNA2, CCNB1, CCNB1IP1, CCNB2, CCND1, CCNG1, CCNI2, CCNJ, CCSAP, CCT6B, CD163, CD164L2, CD22, CD300E, CD40, CD44, CD79B, CD82, CD83, CDC14A, CDC20, CDC25A, CDC25C, CDC42EP3, CDCA8, CDH13, CDH20, CDH22, CDH4, CDH7, CDHR3, CDHR4, CDHR5, CDK10, CDK20, CDK3, CDK5R1, CDKL2, CDKN1C, CDKN2C, CDS1, CEBPD, CELF2, CELF4, CELF5, CELF6, CELSR1, CEMIP, CEMIP2, CEND1, CENPB, CENPK, CENPM, CEP170B, CES4A, CFAP100, CFAP20DC, CFAP300, CFAP410, CFAP57, CFAP74, CFAP90, CFAP92, CFAP95, CFB, CFC1, CGREF1, CHD3, CHD5, CHDH, CHEK2, CHGA, CHL1, CHP2, CHPF, CHRDL1, CHRM1, CHRM2, CHRM3, CHRM5, CHRNA5, CHST1, CHST2, CHST7, CHSY3, CHTF18, CIC, CIMAP1B, CIMIP2A, CKM, CKMT1A, CKMT1B, CKS1B, CKS2, CLCN4, CLCN7, CLCNKB, CLDN12, CLDN3, CLDN4, CLDN7, CLEC2B, CLEC2L, CLEC4E, CLIC5, CLIP2, CLMP, CLTRN, CLU, CLUH, CLVS1, CMTM6, CMTM7, CMTM8, CNN1, CNPY1, CNR1, CNTN1, CNTN3, CNTNAP2, CNTNAP4, COBL, COL11A1, COL11A2, COL12A1, COL16A1, COL17A1, COL24A1, COL25A1, COL2A1, COL4A6, COL7A1, COL8A2, COL9A3, COLGALT2, COMTD1, CORIN, CORO1A, CORO2B, CORO6, COXFA4L2, CPA4, CPAMD8, CPE, CPLX1, CPNE4, CPNE5, CPNE6, CPNE7, CPS1, CPTP, CR1, CRABP1, CRABP2, CRB2, CREB3L4, CREB5, CREG2, CRH, CRHR1, CRHR2, CRIP3, CRLF1, CRTC1, CRYAB, CRYBG2, CRYBG3, CRYM, CSAD, CSDC2, CSF1, CSF3R, CSGALNACT1, CSMD2, CSMD3, CSPG5, CTIF, CTNNA2, CTNNAL1, CTNND2, CTTNBP2, CTXN3, CUEDC1, CUZD1, CXCL5, CXCR2, CXCR4, CXXC4, CYB561, CYBRD1, CYP11A1, CYP1A1, CYP27C1, CYP2B6, CYP2D6, CYP2S1, CYP39A1, CYP4X1, CYRIA, CYS1, CYSLTR2, CYYR1, D2HGDH, DAB2, DACH1, DACH2, DACT1, DAGLA, DBX1, DBX2, DCBLD2, DCDC2B, DCHS1, DCLK2, DCLK3, DCT, DDAH1, DDC, DDIT4, DDN, DDO, DDR2, DECR2, DEGS2, DENND6B, DEPDC1B, DEPDC4, DEPP1, DEPTOR, DGAT1, DGCR6, DGKQ, DGKZ, DIO3, DIPK1C, DIRAS1, DIRAS2, DISP2, DISP3, DKK3, DLG2, DLGAP1, DLGAP2, DLGAP5, DLK2, DLX1, DMPK, DMRTA1, DMRTA2, DNAJC25-GNG10, DNASE1L2, DNASE2, DNMT3B, DOC2B, DOCK2, DOCK3, DOCK9, DOHH, DOK4, DOK6, DPEP1, DPP4, DPP7, DPPA2, DPPA4, DRC11, DRP2, DSC2, DSC3, DSCAM, DSCAML1, DSP, DTL, DTX1, DUOX2, DUSP2, DUSP23, DUSP26, DUSP8, DVL1, DYNC1I1, E4F1, EBF1, EBF4, EDN1, EEF1A1, EEPD1, EFNA4, EFNB2, EGF, EGFL7, EGFR, EGLN3, EGR1, EGR3, EHBP1L1, EIF1, EIF1B, EIF3E, ELF4, ELFN2, ELMOD1, EMB, EME2, EML5, EMP1, EMX1, EMX2, EN1, EN2, ENC1, ENG, ENHO, ENO1, ENPEP, ENPP1, ENPP2, ENTPD3, ENTREP1, ENTREP2, EOMES, EPAS1, EPB41, EPB41L3, EPB41L4A, EPCIP, EPDR1, EPHA10, EPHA5, EPHA6, EPHA8, EPHX1, ERG, ERH, ESRP1, ESRRA, ETS1, ETV1, ETV5, EVA1A, EVA1C, EVC, EVI5L, EXD3, EXOC3L1, EYA1, EYA2, EZR, F2RL1, F3, F5, FAAH, FAAP100, FABP7, FADS3, FAIM2, FAM107A, FAM110B, FAM110C, FAM124A, FAM124B, FAM131C, FAM149A, FAM153A, FAM162A, FAM163B, FAM171A2, FAM171B, FAM181B, FAM184B, FAM227B, FAM43B, FAM78B, FAM90A1, FANCB, FBL, FBLL1, FBLN5, FBN2, FBN3, FBXL15, FBXL16, FBXL6, FBXO32, FBXO41, FBXO44, FBXW5, FCN1, FES, FEZF2, FGF1, FGF10, FGF12, FGF17, FGF19, FGFBP3, FGFR4, FGGY, FHIP2B, FHL5, FIBCD1, FIBIN, FIGNL2, FJX1, FKBP5, FLI1, FLRT2, FLT1, FMNL1, FNDC10, FNDC4, FOLH1, FOSL1, FOXA2, FOXA3, FOXB1, FOXD2, FOXD3, FOXG1, FOXO6, FRMD3, FRMPD2, FRMPD4, FRRS1, FRZB, FSCN2, FST, FURIN, FUT9, FXYD1, FXYD2, FXYD5, FXYD6, FZD2, FZD5, FZD8, FZD9, G3BP1, GAB3, GABBR1, GABBR2, GABRA1, GABRA3, GABRA4, GABRA5, GABRB1, GABRB2, GABRG1, GABRG3, GABRP, GAD1, GAD2, GAL3ST3, GAL3ST4, GALNT14, GALNT15, GALNT17, GALNT7, GALNT8, GALNTL6, GAPDH, GAREM1, GARNL3, GAS2L1, GAS6, GAS7, GATA2, GATA3, GBE1, GBP2, GBP4, GCSAM, GDF1, GDF15, GDF3, GDI2, GDPD2, GDPD5, GFOD1, GGT5, GINS1, GIT1, GJA5, GJC2, GJD2, GLI1, GLI4, GLIPR2, GLIS3, GLP1R, GLRB, GLTPD2, GMNN, GNA11, GNAO1, GNAZ, GNG5, GNMT, GOLGA6A, GOLGA6D, GOLGA6L1, GOLGA6L2, GOLGA6L22, GOLGA6L7, GOLGA7B, GOLGA8B, GP1BB, GPC1, GPC3, GPD1L, GPER1, GPR12, GPR156, GPR158, GPR17, GPR21, GPR22, GPR26, GPR27, GPR37, GPR39, GPR61, GPR78, GPR88, GPRC5A, GPRIN1, GPSM1, GPT, GPX8, GRAMD1B, GRB14, GRB7, GREB1, GREB1L, GREM2, GRHL2, GRIA1, GRIA2, GRIA3, GRID1, GRID2, GRID2IP, GRIK1, GRIK2, GRIK3, GRIK5, GRIN1, GRIN2B, GRIP2, GRM1, GRM3, GRM5, GSKIP, GSTT2B, GUCY1A1, GUCY1A2, GUCY2C, GYPC, H1-2, H1-4, H1-5, H1-6, H2AC11, H2AC12, H2AC13, H2AC14, H2AC15, H2AC17, H2AC20, H2AC4, H2AC6, H2AC7, H2AC8, H2AZ1, H2BC10, H2BC11, H2BC12, H2BC12L, H2BC17, H2BC18, H2BC21, H2BC3, H2BC5, H2BC8, H2BC9, H3-3A, H3C1, H3C10, H3C11, H3C12, H3C14, H3C15, H3C6, H3C7, H3C8, H4C1, H4C11, H4C13, H4C14, H4C2, H4C3, H4C4, H4C5, H4C8, H4C9, HAGHL, HAPLN2, HAPLN4, HAS1, HAUS1, HBEGF, HCN2, HCN3, HCRTR1, HDAC10, HDC, HEBP1, HECW1, HELLS, HEPACAM, HES3, HES5, HES7, HEYL, HFM1, HGFAC, HHIP, HHIPL1, HHLA1, HHLA2, HIC2, HID1, HILPDA, HIP1R, HIVEP2, HIVEP3, HK2, HKDC1, HLA-B, HLA-DMB, HLA-DOA, HLA-DPB1, HLA-DRB1, HLA-F, HLA-G, HLF, HMGA2, HMGB2, HMMR, HNRNPA1, HNRNPH3, HOPX, HOXA2, HOXA3, HOXB13, HOXB2, HOXB3, HPCA, HPN, HPX, HRC, HRG, HRH1, HRH2, HS3ST3A1, HS3ST3B1, HS6ST3, HSD17B14, HSF4, HSPB3, HTATIP2, HTR2A, HTR2C, HTR3A, HTR5A, HTRA1, HTRA3, ICAM5, ID1, ID3, IDH1, IDO1, IDUA, IFI44, IFI44L, IFIH1, IFIT1, IFIT2, IFIT3, IFITM10, IGDCC3, IGF2BP1, IGF2BP3, IGFALS, IGFBP2, IGFN1, IGSF11, IGSF21, IGSF3, IGSF8, IKBIP, IKBKE, IL11, IL11RA, IL12RB1, IL13RA2, IL1RAPL1, IL1RAPL2, IL32, IL33, IL34, IL4R, INAVA, INHBB, INHBE, INKA1, INMT, INPP5E, INSIG2, INSYN1, INSYN2A, IPCEF1, IQCE, IQCF3, IQCH, IQSEC2, IQSEC3, IRAK3, IRF6, IRF9, IRX3, IRX5, ISLR2, ITGA5, ITGB5, ITLN2, ITPK1, ITPKB, IZUMO4, JADE2, JADE3, JAG1, JAG2, JAKMIP1, JAKMIP3, JMJD7-PLA2G4B, JPH1, JPH3, JPH4, JPT2, KANK3, KAZN, KBTBD11, KCNA2, KCNA3, KCND3, KCNF1, KCNG1, KCNH3, KCNH7, KCNIP1, KCNIP2, KCNIP3, KCNJ3, KCNJ4, KCNJ9, KCNK12, KCNK3, KCNK4, KCNK5, KCNK9, KCNMB1, KCNN3, KCNQ3, KCNQ5, KCNS2, KCNS3, KCTD12, KCTD13, KCTD9, KDM3A, KDM7A, KDR, KHK, KIAA0040, KIAA0319, KIAA0513, KIAA1549L, KIAA1958, KIF12, KIF18A, KIF1A, KIF21B, KIF26A, KIF26B, KIF3B, KIF3C, KIFC2, KIFC3, KIRREL3, KLF10, KLF9, KLHL17, KLHL25, KLHL29, KLHL33, KLHL41, KLK10, KLK2, KLK4, KLK5, KLK7, KLRG1, KMO, KNDC1, KPNA2, KRABD5, KRT15, KRT17, KRT18, KRT19, KRT5, KRT6A, KRT7, KRT8, KRT81, KSR1, L1TD1, L3MBTL1, L3MBTL3, LACTB2, LAD1, LAIR1, LAMA1, LAMA3, LAMB3, LAMP5, LATS2, LBR, LCNL1, LDHA, LDHD, LDLRAD4, LECT2, LGALS3BP, LGR4, LGR5, LGR6, LHFPL2, LHFPL3, LHFPL4, LHX2, LHX5, LHX9, LILRB5, LIME1, LIN28A, LIN28B, LINGO3, LMF2, LMNTD2, LMO2, LMO3, LMO7, LMTK1, LMTK3, LNX1, LOC102724334, LOC102724428, LOC122455340, LOC400499, LOC728743, LONRF2, LPAR1, LPAR6, LPCAT4, LPL, LRATD2, LRFN2, LRFN3, LRFN4, LRFN5, LRP1B, LRP3, LRP4, LRP8, LRRC10B, LRRC17, LRRC24, LRRC3B, LRRC45, LRRC4B, LRRC55, LRRC69, LRRC7, LRRC75A, LRRIQ3, LRRK1, LRRN1, LRRN2, LRRTM1, LRRTM3, LRTM2, LSMEM2, LST1, LTBP3, LTBR, LY6E, LY6H, LYNX1, LYPD6B, LYPLA1, LYSMD2, LZTS1, LZTS3, MAB21L1, MAB21L2, MACROD1, MACROD2, MAD2L1, MADCAM1, MAFK, MAGEA2, MAGOH, MAL2, MAMDC4, MAMLD1, MAN2A2, MAP1A, MAP1LC3B, MAP3K10, MAP3K21, MAP3K5, MAP4K2, MAPK11, MAPK8IP1, MAPK8IP3, MAPKBP1, MAPT, MARCHF1, MARCHF3, MARCHF4, MASP1, MAST1, MAST2, MAT2B, MATCAP1, MATK, MATN2, MBLAC1, MBNL3, MC2R, MC4R, MCF2, MCF2L, MCM10, MCOLN2, MCRIP2, MCTP2, MCUB, MDGA1, MDGA2, ME1, MECOM, MEF2C, MEGF11, MEGF6, MEGF8, MEOX2, MESP1, MEST, MFAP3L, MFAP4, MFSD6, MGAT5B, MGLL, MIB2, MICAL2, MICALL2, MINAR1, MINAR2, MINK1, MIS18BP1, MKX, MLC1, MLIP, MMD2, MME, MMP17, MMP2, MMP23B, MMP24, MMRN1, MND1, MPP3, MPPED1, MPPED2, MPZL2, MROH1, MROH7, MRPL45, MS4A6A, MSR1, MSRA, MST1, MSTN, MT1E, MT1F, MT1G, MT1X, MT2A, MT3, MTARC2, MTFP1, MTSS1, MTSS2, MTTP, MTURN, MUC12, MUC16, MUC3A, MUC4, MUC5AC, MUC5B, MUC6, MUSTN1, MXRA5, MYADML2, MYBL1, MYBPH, MYCL, MYD88, MYH2, MYH7, MYL11, MYL12A, MYL5, MYL9, MYO1B, MYO5B, MYO7A, MYOCD, MYORG, MYPOP, MYRIP, MYT1L, MZT1, NACC2, NAGLU, NALCN, NAMPT, NANOS3, NAP1L1, NAT1, NAV3, NBEAL2, NBPF14, NBPF20, NBPF26, NCAM2, NCDN, NCR3LG1, NCS1, NDNF, NDRG1, NDRG2, NDRG4, NECAB1, NECTIN3, NECTIN4, NEDD9, NEFL, NEFM, NEGR1, NEIL1, NEIL3, NEK2, NEK6, NEK7, NEURL1, NEURL1B, NEUROD4, NEUROD6, NEUROG1, NEUROG2, NEUROG3, NFIA, NFIB, NFIC, NFIX, NGB, NGEF, NGFR, NHLH2, NICOL1, NID2, NIM1K, NKD2, NKX1-2, NKX2-1, NKX6-1, NLRC5, NMU, NNMT, NODAL, NOL4, NOS3, NOTCH2, NOX4, NOXA1, NPAP1, NPAS2, NPAS4, NPDC1, NPIPA1, NPIPA3, NPIPA8, NPIPA9, NPIPB11, NPM1, NPM2, NPNT, NPPA, NPR3, NPTX1, NPTXR, NPY, NR1D1, NR2E1, NR3C2, NR4A2, NR6A1, NRAP, NRARP, NRBP2, NRG2, NRG3, NRGN, NRP2, NRXN1, NRXN2, NSG2, NSMF, NT5DC1, NT5DC3, NTN3, NTNG2, NTRK1, NTRK3, NTS, NTSR1, NUAK2, NUDT14, NUP37, NUP62CL, NUTM2F, NWD2, NXPH1, NXPH3, NXPH4, NXT2, NYAP1, NYAP2, NYNRIN, OARD1, OBSCN, OCA2, ODC1, OGDHL, OGFR, OIP5, OLFM2, OLIG2, OLIG3, OMA1, OMG, ONECUT1, ONECUT2, ONECUT3, OPCML, OPN3, OPRK1, OPRL1, OR10A2, OR11A1, OR2A42, OR2AG1, OR2AT4, OR2B11, OR2C3, OR4F17, OR4K13, OR51E2, OR51M1, OR52E4, OR56A4, OR5A2, OR6B1, OR6C75, OR6Y1, OR8A1, OR8D1, ORC1, ORC6, OSBP2, OSBPL5, OSBPL7, OSGIN1, OSTC, OSTN, OTOG, OTP, OTX1, OVCH1, OVGP1, P2RX3, P2RY11, P4HA1, PABIR2, PABPC1, PABPC4L, PACS2, PACSIN1, PAG1, PAIP2, PALD1, PALM2AKAP2, PALMD, PANX2, PAPPA, PAQR6, PARM1, PARP14, PARPBP, PATE2, PAX3, PAX5, PAX7, PBX2, PBXIP1, PCBP1, PCBP2, PCCA, PCDH10, PCDH18, PCDHA12, PCDHAC2, PCDHB8, PCDHGA10, PCDHGB4, PCDHGC4, PCDHGC5, PCLAF, PCNA, PCNP, PCOLCE2, PCP2, PCSK1N, PCYT1B, PDCL3, PDE1A, PDE1C, PDE2A, PDE3A, PDE3B, PDE4D, PDE4DIP, PDGFB, PDGFC, PDGFRA, PDGFRB, PDIA2, PDK1, PDK3, PDLIM1, PDPN, PDXK, PDZD2, PDZD4, PEA15, PEAR1, PENK, PER3, PERP, PFKFB3, PFKFB4, PGGHG, PGK1, PHF24, PHOX2B, PHYHIP, PI15, PICK1, PIGN, PIGQ, PIGZ, PIK3AP1, PIK3R2, PIK3R5, PINK1, PITPNM2, PITPNM3, PKD1, PKM, PKP3, PLA2G4A, PLA2G4B, PLAAT4, PLAG1, PLAT, PLCB1, PLCE1, PLCG2, PLCH2, PLD5, PLEC, PLEKHG5, PLIN2, PLK5, PLOD2, PLP1, PLPP3, PLPP4, PLPPR1, PLPPR2, PLPPR4, PLPPR5, PLSCR3, PLSCR4, PLXDC1, PLXNA4, PLXNB3, PLXND1, PMAIP1, PMEL, PMP2, PMP22, PNMA3, PNMA5, PNMA6A, PNMA6F, PNMA8B, PNPLA2, PNRC1, PODXL2, POF1B, POLE2, POLQ, POMC, POPDC1, POTEC, POU2AF1, POU2F2, POU3F2, POU3F4, POU4F1, POU4F2, POU6F1, POU6F2, PPAN-P2RY11, PPARGC1A, PPEF1, PPEF2, PPFIA2, PPFIA3, PPFIBP2, PPIAL4G, PPIL1, PPM1N, PPP1CC, PPP1R16A, PPP1R16B, PPP1R1A, PPP1R1B, PPP1R9B, PPP2R1B, PPP2R2A, PPP2R2B, PPP2R2C, PRDM1, PRDM12, PRDM5, PRDX6, PRELID2, PRELID3A, PRIM2, PRKAR1B, PRKCA, PRKCB, PRKCE, PRKG2, PRLR, PRMT8, PRODH, PROKR1, PROKR2, PROM1, PRPH, PRR11, PRR29, PRR5-ARHGAP8, PRR7, PRRT4, PRSS16, PRSS23, PRSS51, PRSS53, PRTG, PRUNE2, PSD, PSTPIP2, PTAFR, PTCH1, PTCH2, PTER, PTGDS, PTGES3, PTGFRN, PTGR1, PTGS1, PTN, PTP4A1, PTP4A3, PTPN5, PTPRH, PTPRM, PTPRN, PTPRO, PTPRR, PTPRZ1, PTX3, PWWP2B, PWWP3B, PXDC1, RAB15, RAB20, RAB3IL1, RAB43, RAB7B, RAC3, RAG1, RALGPS1, RALYL, RAMP1, RAMP2, RANBP3L, RAP1GAP, RAP1GAP2, RAPGEF1, RAPGEF3, RAPGEFL1, RARG, RARRES2, RASA4, RASA4B, RASD2, RASGEF1A, RASGEF1C, RASGRF1, RASGRP1, RASGRP2, RASL10A, RASL11B, RASSF10, RASSF4, RBFOX1, RBFOX3, RBM7, RBP1, RBPMS2, RCAN1, RCN2, REEP1, REEP2, REEP3, RELL2, RETREG1, RFESD, RFNG, RFPL2, RFTN1, RFX4, RGCC, RGL1, RGL3, RGL4, RGPD5, RGS10, RGS11, RGS19, RGS4, RGS6, RGS7, RGS7BP, RGS8, RHBDL1, RHBDL3, RHCG, RHOD, RHOJ, RHOV, RHPN1, RIN3, RIOK3, RMI1, RMI2, RND2, RNF112, RNF2, RNF207, RNF39, RNPEPL1, ROBO2, RORB, RPA3, RPE65, RPH3A, RPL10A, RPL11, RPL12, RPL17, RPL17-C18orf32, RPL18, RPL18A, RPL21, RPL22L1, RPL23, RPL24, RPL27, RPL28, RPL29, RPL30, RPL32, RPL35, RPL35A, RPL39, RPL3L, RPL41, RPL5, RPL7A, RPL9, RPLP0, RPLP1, RPP25, RPS12, RPS13, RPS14, RPS15A, RPS16, RPS17, RPS18, RPS19, RPS21, RPS23, RPS25, RPS29, RPS3, RPS3A, RPS5, RPS6, RPS7, RPUSD1, RSL24D1, RTN1, RTN4R, RTN4RL1, RUBCN, RUMY1, RUMY3, RUMY4, RUSC2, RYR2, RYR3, S100A1, S100A10, S100A11, S100A13, S100A14, S100A16, S100A2, S100A4, S100A6, S100A9, S100B, S1PR2, SACK1B, SALL3, SALL4, SAMD10, SAMD4A, SAT1, SATB2, SCAMP5, SCARA3, SCARB1, SCARF2, SCG2, SCG5, SCGB3A2, SCGN, SCN1A, SCN2A, SCN2B, SCN3B, SCN4A, SCN4B, SCNN1A, SCNN1D, SCUBE1, SCUBE3, SDC4, SDHAF3, SDR42E1, SEC11A, SEC14L4, SEC14L6, SEC31B, SEC61G, SEL1L3, SELENOM, SELENOO, SELENOP, SEMA4A, SEMA4G, SEPTIN3, SEPTIN4, SEPTIN5, SERHL2, SERINC5, SERPINA1, SERPINA5, SERPINB9, SERPINF1, SERPING1, SERPINI1, SETD9, SEZ6, SEZ6L, SFN, SFR1, SFRP2, SFRP5, SFTPB, SFXN3, SFXN5, SGCD, SGCZ, SGSM1, SGSM2, SGSM3, SH3BP2, SH3BP5, SH3GL2, SH3PXD2A, SH3RF2, SH3RF3, SH3TC1, SHANK2, SHB, SHC3, SHFL, SHH, SHISA2, SHISA3, SHISA4, SHISA7, SHISAL1, SHISAL2A, SHOC1, SHROOM4, SHTN1, SIAH3, SINHCAF, SIPA1L1, SIRPB1, SIX6, SKA1, SKA3, SKAP2, SKIDA1, SKOR1, SLA, SLC12A1, SLC12A5, SLC15A2, SLC16A3, SLC19A1, SLC1A1, SLC1A3, SLC22A17, SLC22A4, SLC22A5, SLC24A2, SLC24A3, SLC25A13, SLC25A21, SLC25A25, SLC25A27, SLC25A29, SLC25A40, SLC26A1, SLC27A1, SLC28A2, SLC29A2, SLC29A3, SLC2A1, SLC2A3, SLC30A10, SLC33A2, SLC34A3, SLC35D2, SLC38A3, SLC38A4, SLC39A8, SLC44A3, SLC45A1, SLC4A10, SLC4A3, SLC4A4, SLC5A2, SLC5A7, SLC6A1, SLC6A11, SLC6A17, SLC6A6, SLC6A7, SLC75A1, SLC8A2, SLC8A3, SLC9A3, SLC9A4, SLC9A5, SLCO1C1, SLCO4A1, SLFN12, SLFN13, SLIT1, SLIT3, SLITRK3, SLITRK4, SLN, SMAD3, SMAD6, SMARCA2, SMARCD3, SMIM10L2A, SMIM38, SMKR1, SMPD1, SMPDL3B, SNAI1, SNAP25, SNAPC4, SNCB, SNCG, SNORC, SNPH, SNRPE, SNRPG, SNTA1, SNX32, SORBS1, SORCS2, SORCS3, SOWAHA, SOWAHB, SOX10, SOX13, SOX14, SOX3, SOX5, SOX8, SP8, SPA17, SPAG4, SPAG6, SPARCL1, SPATA2L, SPC25, SPCS2, SPEG, SPHKAP, SPIRE1, SPMIP1, SPMIP4, SPOCD1, SPOCK1, SPOCK2, SPPL2B, SPRN, SPRYD3, SPSB4, SPTAN1, SPTB, SPTBN4, SPTSSA, SPTSSB, SPX, SRCIN1, SRGAP2, SSBP4, SSPN, SSTR2, ST14, ST18, ST3GAL1, ST6GALNAC6, ST8SIA5, STAG3, STC1, STC2, STEAP1, STEAP1B, STEAP4, STK26, STN1, STUM, STX1A, STX1B, SULF1, SULT4A1, SUPT3H, SV2B, SVIP, SYBU, SYDE2, SYN1, SYN2, SYN3, SYNC, SYNDIG1L, SYNGR1, SYNGR3, SYNM, SYNPR, SYT13, SYT15B, SYT16, SYT2, SYT3, SYT5, SYT7, TAC3, TACSTD2, TAF9B, TAFA1, TAFA2, TAFA4, TAFA5, TAL1, TAP1, TAPBPL, TARBP1, TAS1R3, TBC1D10C, TBC1D2, TBC1D30, TBC1D3B, TBC1D3D, TBKBP1, TBR1, TBXA2R, TC2N, TCAP, TCEAL2, TCF15, TCF21, TCF4, TCF7L1, TCF7L2, TDRD7, TEAD2, TECPR1, TEDC1, TEKTIP1, TELO2, TENM1, TERT, TES, TESC, TESK1, TESPA1, TET1, TEX101, TEX15, TEX35, TFAP2C, TFAP2E, TFCP2L1, TFF3, TFPI2, TFRC, TGFA, TGFB3, TGFBR1, TGFBR2, TGFBR3, TGIF2, THBS1, THBS2, THEM4, THNSL2, THRA, THY1, TIE1, TIGD5, TIMP1, TIMP2, TLE2, TLN2, TLR4, TM4SF18, TMC1, TMCC2, TMCC3, TMEM108, TMEM120B, TMEM121, TMEM123, TMEM125, TMEM130, TMEM132A, TMEM132B, TMEM132E, TMEM144, TMEM14C, TMEM151A, TMEM151B, TMEM158, TMEM175, TMEM176A, TMEM176B, TMEM178B, TMEM191B, TMEM200A, TMEM221, TMEM229B, TMEM240, TMEM25, TMEM259, TMEM271, TMEM38B, TMEM59L, TMEM63C, TMEM74, TMEM74B, TMEM97, TMIE, TMOD2, TMPRSS13, TMPRSS15, TMPRSS2, TMPRSS3, TMPRSS4, TMPRSS5, TMT1A, TMTC1, TMX1, TNC, TNFRSF10C, TNFRSF10D, TNFRSF11A, TNFRSF14, TNFRSF1B, TNFRSF25, TNFRSF8, TNFSF14, TNIK, TNK1, TNK2, TNR, TNRC18, TNS2, TNS4, TOMM6, TP53, TP63, TPD52, TPO, TPPP3, TPT1, TRABD2B, TRAF1, TRAPPC3L, TRIL, TRIM17, TRIM22, TRIM29, TRIM3, TRIM38, TRIM46, TRIM47, TRIM59, TRIM7, TRIM71, TRIM74, TRIM9, TRMT10A, TRMT61A, TRMT9B, TRPC5, TRPC6, TRPM3, TRPM6, TRPV4, TSGA10IP, TSLIG3B, TSPAN12, TSPAN19, TSPO, TSPOAP1, TTBK1, TTC22, TTC36, TTC6, TTC9, TTC9B, TTK, TTLL6, TTYH3, TUB, TUBB2A, TUBG2, TUBGCP6, TULP1, TWIST1, TWSG1, TYMP, TYMS, UAP1L1, UBAP1L, UBE2C, UBE2QL1, UCN, UGT2B15, UGT3A1, UGT3A2, UNC5A, USH1C, USP2, USP44, UTRN, UTS2B, UXT, VAMP8, VARS2, VASH1, VCAM1, VEGFB, VEGFC, VIL1, VIM, VIPR2, VPS26A, VPS26B, VPS9D1, VRK2, VRTN, VSIG1, VSNL1, VSTM2L, VSX1, VSX2, VWA3A, VWA3B, VWA5B2, VWF, VXN, WARS1, WBP2NL, WDHD1, WDR72, WDR90, WDR97, WHRN, WNK2, WNT10B, WNT11, WNT4, WNT5A, WSCD2, YAP1, YBX2, YJEFN3, ZACN, ZBTB16, ZBTB18, ZBTB4, ZBTB47, ZBTB7C, ZCCHC18, ZCCHC24, ZDHHC11B, ZDHHC23, ZFHX3, ZFP36L1, ZFPM2, ZFR2, ZGLP1, ZGPAT, ZHX3, ZNF124, ZNF276, ZNF324B, ZNF385A, ZNF446, ZNF449, ZNF512B, ZNF521, ZNF662, ZNF664, ZNF681, ZNF730, ZNF732, ZNF738, ZNF783, ZNF804A, ZNF836, ZNF853, ZNF860, ZNF90, ZNHIT2
